Paper: PMC7234904
Source: Rummagene, which extracts columns of genes from supplementary tables. Genes are given as human symbols even where the study used another organism, and not in the table's order.

Column: v1.xml-Table_2-Growth_factors_pg_mL
Genes (8): IL5, IGF1, IL6, IL13, IL10, VEGFA, TNF, IL4
